Paper: PMC10693303
Source: Rummagene, which extracts columns of genes from supplementary tables. Genes are given as human symbols even where the study used another organism, and not in the table's order.

Column: CAC2-43-1354-s001.docx-2-Gene
Caption: HBV‐positive groups. The clinical characteristics of the enrolled patients are listed in Supplementary Table **S1**  Supporting Information  Click here for additional data file
Genes (69): ABLIM3, ACSL1, ARK2C, ATF3, ATP1B1, BMPER, C1R, CCN1, CCNL1, CD163L1, CLGN, CXCL2, CYP1A1, DCN, DNAJC12, DUSP1, EGR1, EPOR, ETV4, EXOC3L4, FAM241B, FBLN7, FN3K, FOS, FOSB, GABBR1, GADD45B, GDF15, GJA5, GNAO1, HOOK2, IGFBP3, IL32, INHBB, ITGA6, KCNK5, LAMA4, LCN2, LOXL4, MT1E, MT1F, MT1X, MYO7A, NDRG2, NFKBIZ, NPY1R, NR4A1, OGDHL, OSGIN1, PDGFA, PDZK1IP1, PLA2G4C, PLCH2, PLIN4, SEC31B, SERPINE1, SHFL, SPINK1, STXBP6, SYT7, TCIM, TENM1, TESC, TMEM45A, TMEM45B, TNFRSF12A, TSLP, VEGFA, ZFP36
